Paper: PMC12664293
Source: Rummagene, which extracts columns of genes from supplementary tables. Genes are given as human symbols even where the study used another organism, and not in the table's order.

Column: PPL-177-e70641-s006.pdf-16-F2; PPL-177-e70641-s003.xlsx-S9C_Ovary_phenotype_micro-Unnamed_1
Genes (7): ATP5PF, F2, F5, F3, F9, F8, F7
